Source: Rummagene, which extracts columns of genes from supplementary tables. Genes are given as human symbols even where the study used another organism, and not in the table's order.

Genes (37): ANAPC2, ANAPC7, CCNB1, CCNE1, CDC25C, CDCA8, CDK1, CDK2, CHEK2, CKS2, CLSPN, DNA2, DONSON, DTL, FANCD2, HAUS6, MAPRE2, MCM2, MCM4, MCM5, MCM6, MCM7, NDC80, NEK8, PCNA, PIF1, POLA1, POLA2, POLD2, POLE3, POTEA, PRIM2, RBBP4, RECQL4, RFC4, RPA2, TUBB3
Column: 11356_2020_Article_8899.nxml--Human_ortholog
Caption: differentially expressed genes by function (Huang da et al. 2009a, b; Mi et al. 20**1**)  Genes whose transcript copy number was significantly increased in Drosophila males raised on BADGE-containing food throughout the developmentMCM7MCM5MCM2RECQL4PCNAPIF1DNA2POLA1MCM6POLA2PRIM2DONSONPOLE3MCM4RFC4RPA2POLD2TUBB3CDC25CCLSPNNEK8ANAPC7CHEK2CDK2DTLCCNB1POTEAMAPRE2CCNE1CDCA8FANCD2CDK1HAUS6ANAPC2RBBP4NDC80CKS2

Paper: PMC7329772
